Paper: PMC8234024
Source: Rummagene, which extracts columns of genes from supplementary tables. Genes are given as human symbols even where the study used another organism, and not in the table's order.

Column: ijms-22-06598.nxml--Gene_Name
Caption: The top ten predicted drug–target pairs in GPCR are listed in **Table A1**  Top ten drug–target pairs predicted in GPCRHTR1FADRB2ADRA1BCHRM1HTR1A
Genes (5): ADRA1B HTR1A HTR1F ADRB2 CHRM1
